Paper: PMC7148670
Source: Rummagene, which extracts columns of genes from supplementary tables. Genes are given as human symbols even where the study used another organism, and not in the table's order.

Column: mmc1.docx-3-C1; mmc1.docx-3-C1_1
Caption: Multimedia component 1
Genes (6): C2, C3, C4A, C5, C6, C7
